Paper: PMC7585590
Gene lists read by software from the paper's tables and supplementary files (Rummagene). Names were converted to human gene symbols, whatever the organism studied; row order is not kept.

Column: KJPP-24-463.nxml--Gene
Caption: conducted in triplicate for each sample. Primer sequences and product sizes are defined in **Table 1**  Oligonucleotide sequences of primersSOX2KLF4NANOGOCT4ALPBSPOCNOPNRUNX2OSXAP2C/EBPPPARGACANCOL2SOX9NFMNESTINβ-actin
Genes (13): ACAN, BGLAP, GTF3A, IBSP, KLF4, NANOG, NEFM, POU5F1, PPARG, RUNX2, SOX2, SOX9, SPP1
